Gene lists read by software from the paper's tables and supplementary files (Rummagene). Names were converted to human gene symbols, whatever the organism studied; row order is not kept.

Genes (7): CD274, GPC3, CD44, ERBB2, CD47, GPA33, EGFR
Column: main.nxml--Antigen_targeted
Caption: significant are grouped and illustrated based on the body system involved, as reported in **Table 1**  The main preclinical feasibility studies investigating the potential breakthroughs of NIR-PIT for the treatment of solid tumorsEGFRCD47PMSACEAGPC3HER2GPA33PD-L1CD44AC133/CD133

Paper: PMC8177002
